Paper: PMC9783723
Source: Rummagene, which extracts columns of genes from supplementary tables. Genes are given as human symbols even where the study used another organism, and not in the table's order.

Column: 12967_2022_Article_3831.pdf-4-characteristics
Genes (26): U2AF1, CEBPA, IDH2, DNMT3A, EZH2, FLT3, TP53, KIT, KMT2A, IDH1, SETBP1, SMIM3, RUNX1T1, WT1, SRSF2, NRAS, ETV6, CBL, ASXL1, TET2, JAK2, SF3B1, PHF6, RUNX1, ZRSR2, NPM1
